Paper: PMC9170607
Source: Rummagene, which extracts columns of genes from supplementary tables. Genes are given as human symbols even where the study used another organism, and not in the table's order.

Column: mmc1.doc-1-Atom
Caption: Multimedia component 1
Genes (10): C12orf57 C2 C3 C4A C5 C6 C7 C9 PLAC8 SUPT20H
